Paper: PMC4832386
Gene lists read by software from the paper's tables and supplementary files (Rummagene). Names were converted to human gene symbols, whatever the organism studied; row order is not kept.

Column: IJC-138-927-s005.xlsx-Table_S1-Gene
Caption: Supporting Information  Click here for additional data file
Genes (10): EGFR, KEAP1, KRAS, NOTCH1, NOTCH2, NOTCH3, NOTCH4, RB1, STK11, TP53

Column: IJC-138-927-s005.xlsx-Tabelle1-Gene
Caption: Supporting Information  Click here for additional data file
Genes (9): KEAP1, KRAS, NOTCH1, NOTCH2, NOTCH3, NOTCH4, RB1, STK11, TP53

Column: IJC-138-927-s003.xlsx-Table_S5-Target
Caption: Supporting Information  Click here for additional data file
Genes (9): AXIN2, CCND1, CHGA, DKK1, GAPDH, NCAM1, NOTCH1, NOTCH2, RB1
